Gene lists read by software from the paper's tables and supplementary files (Rummagene). Names were converted to human gene symbols, whatever the organism studied; row order is not kept.

Genes (6): C2, C3, C4A, C5, C6, C7
Column: 12864_2023_Article_9252.nxml--Comparison_No
Caption: expression levels were compared separately for the GAS and YAS resulting in eight comparisons C**1**  DEGs identified in the RNA-Seq analysis. Number of up- and downregulated genes in HCH varieties (Piko and Poezja) vs LCH (KWS Dacanto and Euforia) controls in the GAS and YAS stagesUpregulatedC1C2C3C4C5C6C7C8

Paper: PMC10074802
